Paper: PMC7759473
Source: Rummagene, which extracts columns of genes from supplementary tables. Genes are given as human symbols even where the study used another organism, and not in the table's order.

Column: fnut-07-607970.nxml--Gene_symbol
Caption: SPI-fed rats vs. CAS-fed obese rats after 16 weeks of feeding is presented in **Table 3**  A partial list of upstream regulators that were predicted to be inhibited (A) or activated (B) in liver of rats provided a diet with soy protein isolate (SPI) compared to those consuming a Casein-based diet for 16 weeksATNFIFNGCSF2RETNLBTNFRSF1BBACOX1HNF4AINSIG1HNF1AIgGAHR
Genes (7): SULT2A1 AMDHD1 PRSS8 MAGEE1 NPTX2 HIVEP2 RGN

Column: fnut-07-607970.nxml--Upstream_regulator
Genes (10): CSF2 RETNLB ACOX1 INSIG1 TNFRSF1B HNF1A HNF4A IFNG AHR TNF
